Paper: PMC5834658
Source: Rummagene, which extracts columns of genes from supplementary tables. Genes are given as human symbols even where the study used another organism, and not in the table's order.

Column: mmc1.xlsx-Normal_Overlaps-pos
Caption: Supplementary material 1. All raw scores for mouse IgG3 control and mouse JAA-F11 staining of the various US Biomax slides. Each tab represents a different slide array
Genes (35): ARHGEF15, ATP5PF, BAG6, BRI3, C2, C3, C4A, C5, C6, C6orf47, C9, CD80, CLIC1, DIO2, DIO3, ELSPBP1, F2, F3, F5, F9, GPANK1, HMX1, KRT1, KRT9, MAB21L3, NDUFA6, NDUFB4, NPAT, PLAC8, PLEKHM1, PRB3, SUPT20H, TSPAN7, TWF1, UBA7
